Source: Rummagene, which extracts columns of genes from supplementary tables. Genes are given as human symbols even where the study used another organism, and not in the table's order.

Genes (11): ABCB11, ABCB10, ABCB7, TAP2, ABCB6, ABCB8, ABCB1, ABCB9, TAP1, ABCB4, ABCB5
Column: bph0170-1706.pdf-1-ABCB_subfamily

Genes (9): TAP1, ABCB4, ABCB6, ABCB7, TAP2, ABCB10, ABCB8, ABCB11, ABCB9
Column: bph0170-1706.pdf-1-Unnamed_0

Genes (9): ABCC3, ABCC12, ABCC5, ABCC11, ABCC10, ABCC4, ABCC2, ABCC1, ABCC6
Column: bph0170-1706.pdf-2-ABCC_subfamily

Genes (13): SLC9A2, SLC9A9, SLC9B1, SLC9C1, SLC9A3, SLC9A1, SLC9C2, SLC9B2, SLC9A4, SLC9A6, SLC9A8, SLC9A7, SLC9A5
Column: bph0170-1706.pdf-24-Systematic_nomenclature

Genes (12): SLC9C2, SLC9B1, SLC9A9, SLC9A2, SLC9A6, SLC9A5, SLC9B2, SLC9A1, SLC9A4, SLC9A7, SLC9A8, SLC9A3
Column: bph0170-1706.pdf-24-Common_abbreviation

Genes (9): SLC22A23, SLC22A13, SLC22A31, SLC22A24, SLC22A14, SLC22A17, SLC22A15, SLC22A25, SLC67A1
Column: bph0170-1706.pdf-36-Unnamed_0

Genes (5): SLC22A14, SLC67A1, SLC22A17, SLC22A15, SLC22A13
Column: bph0170-1706.pdf-36-Unnamed_1

Genes (10): SLC30A7, SLC30A6, SLC30A9, SLC30A2, SLC30A10, SLC30A4, SLC30A3, SLC30A8, SLC30A5, SLC30A1
Column: bph0170-1706.pdf-49-Systematic_nomenclature

Paper: PMC3892292
